Paper: PMC10296661
Source: Rummagene, which extracts columns of genes from supplementary tables. Genes are given as human symbols even where the study used another organism, and not in the table's order.

Column: biomimetics-08-00239.pdf-8-Unnamed_0
Genes (5): F12, F8, F11, F10, F9
